Paper: PMC9424907
Gene lists read by software from the paper's tables and supplementary files (Rummagene). Names were converted to human gene symbols, whatever the organism studied; row order is not kept.

Column: Table4.XLSX-TGF-β_regulation_of_extracellul-Bleogen_pB1
Caption: Click here for additional data file
Genes (23): ACLY, ATF3, CCN1, CDH5, CTH, CYP1B1, DDIT4, HMGCR, HMGCS1, IDI1, IFIT1, IFIT3, IMPA2, INSIG1, LTBP1, PCK2, PCYT2, PTGER4, PTGS1, SAT1, SCD, TNFSF10, TRIB3

Column: Table4.XLSX-TGF-β_regulation_of_extracellul-EGF
Caption: Click here for additional data file
Genes (190): ACACB, ACKR3, ACTA2, ADAMTS1, ADAMTS6, ADORA2B, AKR1B10, AKR1C1, ALDH1A3, ANGPT1, ANK3, AOX1, AREG, ARID5A, ARNT2, ASNS, ATF3, ATG3, BCL2L1, BDKRB2, BMP4, BTN2A1, BTN3A2, C1R, C1S, CAMK2D, CASP1, CCN1, CCNC, CD55, CDC25A, CDC6, CDH4, CDH5, CDK5R1, CDKN2A, CDKN2B, CEBPD, CFB, CITED2, CKB, CLDN1, CLEC2B, CLK1, CNNM3, COL15A1, COL1A1, CRABP2, CREG1, CREM, CROT, CSF1, CSRP2, CTBP1, CTNNAL1, CTSL, CXCL1, CYP1A1, CYP1B1, DAPK1, DLC1, DLX2, E2F2, E2F3, ECM2, EFEMP1, EFNB3, EGR2, EHD3, EIF4EBP1, ELF3, ERCC1, ETV5, EVI2B, F2R, F3, FADS1, FBLN1, FBXW8, FOSL1, FOXD1, FUT4, GAS1, GBP2, GCNT1, GPNMB, GRK5, GTPBP2, HSPA13, IARS1, IDH2, IDO1, IFIT1, IFIT3, IL11, IL1B, IL1R1, INHBA, INPP1, INSR, IRF9, ITGAM, IVL, IVNS1ABP, KLF10, KRT4, LCN2, LGALS3, LPAR1, LTBP2, MAP2K1, MFAP5, MICAL2, MID1, MME, MORF4L2, MTHFD2, NAIP, NCK2, NEDD9, NFIB, NINJ1, NOL3, NRP2, ODC1, OSBPL1A, PALM2AKAP2, PCSK6, PDE5A, PDGFD, PFKP, PIGC, PIM1, PKM, PLA2R1, PLAAT4, PLEK2, PLIN2, PPARG, PRPS1, PTGS1, PTGS2, PTHLH, PTN, PTPN11, PTPRF, PTPRK, RAB13, RAE1, RBL2, RGS2, RUVBL2, SAT1, SCD, SCG2, SEMA3A, SERPINE1, SKIL, SLC20A1, SLC27A4, SLC2A1, SLC7A11, SLPI, SMAD7, STK17B, STK25, STK38, STMN1, STX17, SULT1E1, SVIL, SYNM, TAF13, TAP1, TCF7L1, TFDP2, TFPI2, TGFB2, THBS2, TIMP3, TNC, TNFAIP2, TNFAIP3, TNFRSF12A, TNFSF10, TRIB3, TSPAN13, UCK2, VEGFA, ZNF212

Column: Table4.XLSX-TGF-β_regulation_of_extracellul-Common_to_both_bleogen_pB1_and_EGF
Caption: Click here for additional data file
Genes (11): ATF3, CCN1, CDH5, CYP1B1, IFIT1, IFIT3, PTGS1, SAT1, SCD, TNFSF10, TRIB3

Column: Table4.XLSX-interferon-alpha_beta_signaling-Bleogen_pB1; Table4.XLSX-interferon-alpha_beta_signaling-Common_to_both_bleogen_pB1_and_EGF
Caption: Click here for additional data file
Genes (15): IFI35, IFIT1, IFIT3, IFITM1, IRF7, ISG15, MX1, MX2, OAS1, OAS2, OAS3, STAT1, STAT2, USP18, XAF1

Column: Table4.XLSX-interferon-alpha_beta_signaling-EGF
Caption: Click here for additional data file
Genes (37): ADAR, GBP2, HLA-A, HLA-B, HLA-C, HLA-E, HLA-F, IFI27, IFI35, IFI6, IFIT1, IFIT2, IFIT3, IFITM1, IFITM2, IFITM3, IP6K2, IRF1, IRF5, IRF7, IRF9, ISG15, MX1, MX2, OAS1, OAS2, OAS3, OASL, PSMB8, PTPN11, PTPN6, SOCS1, SOCS3, STAT1, STAT2, USP18, XAF1

Column: Table4.XLSX-interferon_signaling-Bleogen_pB1; Table4.XLSX-interferon_signaling-Common_to_both_bleogen_pB1_and_EGF
Caption: Click here for additional data file
Genes (18): GBP1, IFI35, IFIT1, IFIT3, IFITM1, IRF7, ISG15, MX1, MX2, OAS1, OAS2, OAS3, STAT1, STAT2, UBA7, UBE2L6, USP18, XAF1

Column: Table4.XLSX-interferon_signaling-EGF
Caption: Click here for additional data file
Genes (72): AAAS, ADAR, B2M, CAMK2A, CAMK2D, CD44, CIITA, EIF2AK2, EIF4A1, EIF4A2, EIF4G1, FLNB, GBP1, GBP2, GBP4, GBP5, GBP6, HERC5, HLA-A, HLA-B, HLA-C, HLA-DQB1, HLA-E, HLA-F, ICAM1, IFI27, IFI35, IFI6, IFIT1, IFIT2, IFIT3, IFITM1, IFITM2, IFITM3, IFNGR2, IP6K2, IRF1, IRF5, IRF7, IRF9, ISG15, KPNA3, KPNA4, KPNA5, MAPK3, MX1, MX2, NUP155, NUP188, NUP37, NUP54, OAS1, OAS2, OAS3, OASL, PRKCD, PSMB8, PTAFR, PTPN11, PTPN6, RAE1, RIGI, SEH1L, SOCS1, SOCS3, SP100, STAT1, STAT2, UBA7, UBE2L6, USP18, XAF1

Column: Table4.XLSX-immune_system_signaling_by_inte-Bleogen_pB1
Caption: Click here for additional data file
Genes (20): GBP1, IFI35, IFIT1, IFIT3, IFITM1, IRF7, ISG15, MX1, MX2, OAS1, OAS2, OAS3, PIK3R3, STAT1, STAT2, TAB3, UBA7, UBE2L6, USP18, XAF1

Column: Table4.XLSX-immune_system_signaling_by_inte-EGF
Caption: Click here for additional data file
Genes (107): AAAS, ADAR, B2M, CAMK2A, CAMK2D, CASP1, CBL, CD44, CHUK, CIITA, CSF2, EIF2AK2, EIF4A1, EIF4A2, EIF4G1, FLNB, GBP1, GBP2, GBP4, GBP5, GBP6, GRB2, HERC5, HLA-A, HLA-B, HLA-C, HLA-DQB1, HLA-E, HLA-F, HRAS, ICAM1, IFI27, IFI35, IFI6, IFIT1, IFIT2, IFIT3, IFITM1, IFITM2, IFITM3, IFNGR2, IL1A, IL1B, IL1R1, IL1R2, IL1RN, IL2RG, IL6ST, IL7R, INPP5D, INPPL1, IP6K2, IRAK1, IRF1, IRF5, IRF7, IRF9, IRS1, IRS2, ISG15, KPNA3, KPNA4, KPNA5, LCK, MAP2K1, MAP2K6, MAP3K8, MAPK3, MX1, MX2, NFKB2, NOD1, NUP155, NUP188, NUP37, NUP54, OAS1, OAS2, OAS3, OASL, PELI2, PIK3CD, PIK3R2, PIK3R3, PRKCD, PSMB8, PTAFR, PTPN11, PTPN6, RAE1, RIGI, RIPK2, SEH1L, SH2B1, SOCS1, SOCS2, SOCS3, SP100, STAT1, STAT2, TAB1, TNIP2, TRAF6, UBA7, UBE2L6, USP18, XAF1

Column: Table4.XLSX-immune_system_signaling_by_inte-Common_to_both_bleogen_pB1_and_EGF
Caption: Click here for additional data file
Genes (19): GBP1, IFI35, IFIT1, IFIT3, IFITM1, IRF7, ISG15, MX1, MX2, OAS1, OAS2, OAS3, PIK3R3, STAT1, STAT2, UBA7, UBE2L6, USP18, XAF1

Column: Table4.XLSX-oncostatin_M-Bleogen_pB1
Caption: Click here for additional data file
Genes (16): ANXA9, ATF3, C1R, CCN1, HMGCR, HMGCS1, KRT1, KRT16, KRT6A, LDLR, MMP1, OAS1, PCSK9, PLAUR, RUNX2, STAT1

Column: Table4.XLSX-oncostatin_M-EGF
Caption: Click here for additional data file
Genes (130): ABCC2, ACSL5, AKR1B10, AKR1C1, ANXA9, ATF3, AURKA, B2M, BBOX1, BCL10, BTC, C1R, C1S, CALB2, CCL2, CCL5, CCN1, CCNB1, CDK5R1, CDKN1A, CDKN1B, CEBPD, CLDN4, COL1A1, CRABP2, CSF2, CSF3, CTSB, CTSH, CXCL1, CXCL8, CYP3A4, DNAJC3, DSC2, ECM1, ECM2, EFNA1, EPAS1, EPHB3, EPHB6, F2R, F3, FBN2, FOSL2, FOXN3, GAB1, GART, GJB5, H1-0, HCAR3, HK2, HMOX1, HSPA5, ICAM1, IER3, IGFBP2, IL11, IL1R1, IL4R, IL6ST, IRF1, IRS1, IVL, JUN, KIF5B, KLF10, KLK1, KRT1, KRT10, KRT13, KRT14, KRT16, KRT18, KRT4, KRT6A, KRT6B, KRT7, KRT8, LCN2, LDHA, LDLR, LIFR, MLLT11, MMP1, MMP13, MMP3, MT1E, NEDD4L, OAS1, PCOLCE, PGF, PGK1, PI3, PLA2G4A, PLAT, PLAUR, PPARG, PTGS2, PTHLH, PTPRZ1, RAD23A, RARG, RFC3, RRAGB, SECTM1, SERPINB2, SERPINB4, SERPINE1, SLC16A3, SLC27A2, SLCO1B3, SNCG, SOCS1, SOCS3, SRM, STAT1, STEAP1, STX11, SYNM, TCN1, TGFA, TGM2, TIMP1, TIMP4, TNC, TP53, TPM1, VEGFA, VIPR1, XDH

Column: Table4.XLSX-oncostatin_M-Common_to_both_bleogen_pB1_and_EGF
Caption: Click here for additional data file
Genes (12): ANXA9, ATF3, C1R, CCN1, KRT1, KRT16, KRT6A, LDLR, MMP1, OAS1, PLAUR, STAT1
